Paper: PMC9520894
Source: Rummagene, which extracts columns of genes from supplementary tables. Genes are given as human symbols even where the study used another organism, and not in the table's order.

Column: 13073_2022_1115_MOESM6_ESM.xlsx-Table_S6-Unnamed_1; 13073_2022_1115_MOESM6_ESM.xlsx-Table_S6-Unnamed_8
Caption: the linear regression model for predicting AUC (area under the dose-response curve) (Additional file **6**)  Additional file 6: Table S5. Prediction Performance in Cell Line Dataset. Table S6. NanoString Codeset. Table S7. Normalized Counts of NanoString Samples. Table S8. Pre-Collected Genes
Genes (87): ABL1, AEN, APAF1, ARL6IP5, ATF4, ATP2A1, B2M, BAX, BCL2, BCL2A1, BCL2L1, BCL2L10, BCL2L2, BIRC2, BIRC3, BOK, BRSK2, CASP2, CASP4, CASP7, CFLAR, CHEK2, CNR1, CREB1, CUL4A, CYP1B1, DAB2IP, DDIT3, DDX3X, DDX5, DFFB, DYNLL1, DYRK2, E2F1, FHIT, GAPDH, GSK3B, HIF1A, HIPK1, HMOX1, HRAS, HSPB1, IFI16, IKBKB, ITPR1, MAEL, MAP3K5, MAPK8, MAPT, MARCHF5, MCL1, NF1, NMT1, NUPR1, PGAP2, PHLDA3, PIK3R1, PML, PPP1R15A, PRKCD, PRKCZ, PRODH, PTBP1, PTGER2, PTHLH, RAB25, RAC2, RRP8, SCN2A, SDHA, SFN, SIVA1, STAT3, STAT5B, TBP, TCF4, TNFSF4, TPT1, TRADD, TRAF5, TRAF6, UBB, UBE2K, WWOX, ZMAT3, ZNF385C, ZNF385D

Column: 13073_2022_1115_MOESM6_ESM.xlsx-Table_S7-Table_S7_Normalized_Counts_of_NanoString_Samples
Genes (80): ABL1, AEN, APAF1, ARL6IP5, ATF4, ATP2A1, BAX, BCL2, BCL2A1, BCL2L1, BCL2L10, BCL2L2, BIRC2, BIRC3, BOK, BRSK2, CASP2, CASP4, CASP7, CFLAR, CHEK2, CNR1, CREB1, CUL4A, CYP1B1, DAB2IP, DDIT3, DDX3X, DDX5, DFFB, DYNLL1, DYRK2, E2F1, FHIT, GSK3B, HIF1A, HIPK1, HMOX1, HRAS, HSPB1, IFI16, IKBKB, ITPR1, MAEL, MAP3K5, MAPK8, MAPT, MCL1, NF1, NMT1, NUPR1, PGAP2, PHLDA3, PIK3R1, PML, PPP1R15A, PRKCD, PRKCZ, PRODH, PTBP1, PTGER2, PTHLH, RAB25, RAC2, RRP8, SCN2A, SFN, SIVA1, STAT3, STAT5B, TCF4, TNFSF4, TRADD, TRAF5, TRAF6, UBE2K, WWOX, ZMAT3, ZNF385C, ZNF385D

Column: 13073_2022_1115_MOESM6_ESM.xlsx-Table_S8-Table_S8_Pre-Collected_Genes
Genes (233): ABL1, AEN, AGO2, AIFM1, AKT1, APAF1, ARL6IP5, ATF4, ATM, ATP2A1, BAD, BAG6, BAK1, BAX, BBC3, BCL2, BCL2A1, BCL2L1, BCL2L10, BCL2L11, BCL2L2, BCL3, BID, BIK, BIRC2, BIRC3, BMF, BNIP3, BOK, BRCA1, BRCA2, BRSK2, CASP12, CASP2, CASP3, CASP4, CASP6, CASP7, CASP8, CASP9, CD24, CD40, CD40LG, CDIP1, CDKN1A, CEBPB, CFLAR, CHAC1, CHEK2, CHUK, CIDEB, CLU, CNR1, COA8, CREB1, CRIP1, CUL1, CUL2, CUL3, CUL4A, CUL5, CYCS, CYP1B1, DAB2IP, DDIT3, DDIT4, DDX3X, DDX5, DFFA, DFFB, DIABLO, DNAJC10, DYNLL1, DYNLL2, DYRK2, E2F1, E2F2, EDA2R, ELK1, ENDOG, EP300, EPHA2, ERCC6, ERN1, ERO1A, ETS1, FHIT, FNIP2, GPX1, GSK3B, GZMB, HIC1, HIF1A, HINT1, HIPK1, HIPK2, HMOX1, HRAS, HRK, HSPB1, HTRA2, IFI16, IKBKB, IKBKE, IKBKG, IRAK1, IRAK2, ITPR1, JAK2, LGALS12, MAEL, MAP3K14, MAP3K5, MAPK8, MAPT, MAT2A, MCL1, MELK, MLH1, MLLT11, MOAP1, MSH2, MSH6, MYBBP1A, MYC, NBN, NF1, NFATC4, NFKB1, NFKB2, NGF, NGFR, NMT1, NOL3, NPRL2, NUPR1, PDCD10, PDK1, PDK2, PERP, PGAP2, PHLDA3, PIK3R1, PMAIP1, PML, POLB, PPM1F, PPP1R13B, PPP1R15A, PPP2R5C, PPP3R1, PRKCD, PRKCZ, PRKDC, PRODH, PTBP1, PTGER2, PTGER4, PTHLH, PYCARD, RAB25, RAC2, RELA, RELB, RIPK1, RPS27L, RPS6KB2, RRP8, SART1, SCN2A, SELENOK, SFN, SGPP1, SHISA5, SIRT1, SIVA1, SNW1, SPI1, SQSTM1, SRF, STAT3, STAT5A, STAT5B, STK11, STK24, STK25, SYNGAP1, TCF4, TFDP1, TLR2, TMBIM6, TMEM109, TNF, TNFRSF10B, TNFRSF11A, TNFRSF12A, TNFRSF13B, TNFRSF17, TNFRSF1A, TNFRSF1B, TNFRSF4, TNFSF11, TNFSF12, TNFSF13, TNFSF13B, TNFSF4, TOPORS, TP53, TP53BP2, TP63, TP73, TRADD, TRAF2, TRAF3, TRAF5, TRAF6, TRIB3, UBE2K, USP28, WWOX, XBP1, XIAP, XPA, XRCC1, YWHAB, ZMAT1, ZMAT3, ZMAT4, ZNF346, ZNF385B, ZNF385C, ZNF385D, ZNF622

Column: 13073_2022_1115_MOESM3_ESM.xlsx-Table_S2-Table_S2_Optimized_Genes
Caption: were chosen when the samples were assigned to the same response group (Additional file **3**)  Additional file 3: Table S1. Samples Used in Classifier. Table S2. Optimized Genes
Genes (186): ABL1, AEN, AIFM1, AKT1, APAF1, ARL6IP5, ATF4, ATM, ATP2A1, BAD, BAX, BCL2, BCL2A1, BCL2L1, BCL2L10, BCL2L11, BCL2L2, BCL3, BIK, BIRC2, BIRC3, BNIP3, BOK, BRCA1, BRCA2, BRSK2, CASP2, CASP3, CASP4, CASP7, CASP8, CASP9, CD40, CD40LG, CDKN1A, CEBPB, CFLAR, CHAC1, CHEK2, CHUK, CLU, CNR1, COA8, CREB1, CRIP1, CUL1, CUL2, CUL4A, CUL5, CYCS, CYP1B1, DAB2IP, DDIT3, DDIT4, DDX3X, DDX5, DFFA, DFFB, DIABLO, DNAJC10, DYNLL1, DYNLL2, DYRK2, E2F1, E2F2, EDA2R, ELK1, ENDOG, EP300, EPHA2, ERCC6, ERO1A, ETS1, FHIT, FNIP2, GSK3B, GZMB, HIF1A, HIPK1, HIPK2, HMOX1, HRAS, HRK, HSPB1, HTRA2, IFI16, IKBKB, IKBKE, IKBKG, IRAK1, ITPR1, LGALS12, MAEL, MAP3K14, MAP3K5, MAPK8, MAPT, MAT2A, MCL1, MELK, MLLT11, MOAP1, MSH2, MSH6, MYBBP1A, MYC, NF1, NFATC4, NFKB2, NGFR, NMT1, NOL3, NPRL2, NUPR1, PDCD10, PDK1, PDK2, PERP, PGAP2, PHLDA3, PIK3R1, PMAIP1, PML, POLB, PPM1F, PPP1R15A, PPP3R1, PRKCD, PRKCZ, PRKDC, PRODH, PTBP1, PTGER2, PTGER4, PTHLH, PYCARD, RAB25, RAC2, RELA, RELB, RIPK1, RPS6KB2, RRP8, SCN2A, SELENOK, SFN, SGPP1, SHISA5, SIRT1, SIVA1, SNW1, SRF, STAT3, STAT5A, STAT5B, STK11, STK24, SYNGAP1, TCF4, TMEM109, TNF, TNFRSF10B, TNFRSF12A, TNFRSF1A, TNFRSF4, TNFSF4, TOPORS, TP53, TP53BP2, TP63, TRADD, TRAF3, TRAF5, TRAF6, TRIB3, UBE2K, USP28, WWOX, XBP1, XPA, XRCC1, ZMAT1, ZMAT3, ZNF385B, ZNF385C, ZNF385D

Column: 13073_2022_1115_MOESM4_ESM.xlsx-BeatAML-Table_S3_NMF_Matrices; 13073_2022_1115_MOESM4_ESM.xlsx-BeatAML-Unnamed_5
Caption: matrices that represent summarized patterns of genes (W) and samples (H), respectively (Additional file **4**)  Additional file 4: Table S3. NMF Matrices
Genes (95): ABL1, AEN, APAF1, ARL6IP5, ATF4, ATM, ATP2A1, BAX, BCL2, BCL2A1, BCL2L1, BCL2L10, BCL2L2, BIRC2, BIRC3, BNIP3, BOK, BRSK2, CASP2, CASP4, CASP7, CFLAR, CHEK2, CNR1, COA8, CREB1, CUL4A, CUL5, CYP1B1, DAB2IP, DDIT3, DDX3X, DDX5, DFFB, DYNLL1, DYRK2, E2F1, EPHA2, FHIT, GSK3B, HIF1A, HIPK1, HMOX1, HRAS, HSPB1, IFI16, IKBKB, ITPR1, MAEL, MAP3K5, MAPK8, MAPT, MAT2A, MCL1, NF1, NFATC4, NGFR, NMT1, NUPR1, PGAP2, PHLDA3, PIK3R1, PML, PPP1R15A, PPP3R1, PRKCD, PRKCZ, PRODH, PTBP1, PTGER2, PTHLH, PYCARD, RAB25, RAC2, RRP8, SCN2A, SFN, SHISA5, SIVA1, SNW1, STAT3, STAT5B, TCF4, TMEM109, TNFSF4, TRADD, TRAF5, TRAF6, TRIB3, UBE2K, USP28, WWOX, ZMAT3, ZNF385C, ZNF385D

Column: 13073_2022_1115_MOESM4_ESM.xlsx-LeuceGene-H_Matrix; 13073_2022_1115_MOESM4_ESM.xlsx-LeuceGene-Unnamed_5
Caption: matrices that represent summarized patterns of genes (W) and samples (H), respectively (Additional file **4**)  Additional file 4: Table S3. NMF Matrices
Genes (105): ABL1, AKT1, APAF1, ARL6IP5, ATF4, ATP2A1, BCL2, BCL2A1, BCL2L1, BCL2L10, BCL2L11, BCL2L2, BCL3, BIK, BIRC2, BIRC3, BOK, BRSK2, CASP2, CASP3, CASP4, CASP8, CEBPB, CFLAR, CLU, CNR1, CYP1B1, DAB2IP, DDIT3, DDX3X, DDX5, DFFA, DFFB, DIABLO, DNAJC10, DYNLL1, DYNLL2, DYRK2, E2F1, EDA2R, ERCC6, FHIT, GSK3B, HIF1A, HIPK1, HIPK2, HRK, IFI16, IKBKB, IKBKE, ITPR1, MAEL, MAP3K5, MAPK8, MCL1, MLLT11, MOAP1, MSH2, MSH6, MYBBP1A, MYC, NF1, NFKB2, NPRL2, PDK2, PGAP2, PIK3R1, PMAIP1, PML, POLB, PPM1F, PPP1R15A, PRKCD, PRKCZ, PRKDC, PRODH, PTBP1, PTGER2, PTHLH, RAC2, SCN2A, SIRT1, SIVA1, STAT3, STAT5B, SYNGAP1, TCF4, TNF, TNFRSF12A, TNFRSF1A, TNFRSF4, TNFSF4, TP53, TP53BP2, TP63, TRADD, TRAF5, TRAF6, WWOX, XBP1, XPA, XRCC1, ZMAT1, ZMAT3, ZNF385C

Column: 13073_2022_1115_MOESM4_ESM.xlsx-TCGA_LAML-H_Matrix; 13073_2022_1115_MOESM4_ESM.xlsx-TCGA_LAML-Unnamed_5
Caption: matrices that represent summarized patterns of genes (W) and samples (H), respectively (Additional file **4**)  Additional file 4: Table S3. NMF Matrices
Genes (126): ABL1, AEN, AIFM1, ARL6IP5, ATP2A1, BAD, BAX, BCL2, BCL2A1, BCL2L1, BCL2L10, BCL2L11, BCL2L2, BCL3, BIRC3, BOK, BRCA1, BRCA2, BRSK2, CASP2, CASP3, CASP4, CASP7, CASP8, CASP9, CD40, CD40LG, CDKN1A, CFLAR, CHAC1, CHEK2, CHUK, CNR1, CREB1, CRIP1, CUL1, CUL2, CUL4A, CYCS, DAB2IP, DDIT4, DFFA, DFFB, DIABLO, DNAJC10, DYNLL2, DYRK2, E2F1, E2F2, EDA2R, ELK1, ENDOG, EP300, ERO1A, ETS1, FNIP2, GZMB, HIPK1, HIPK2, HMOX1, HRAS, HRK, HSPB1, HTRA2, IFI16, IKBKB, IKBKE, IKBKG, IRAK1, LGALS12, MAEL, MAP3K14, MAPT, MCL1, MELK, MLLT11, MSH2, MSH6, MYBBP1A, MYC, NF1, NFKB2, NMT1, NOL3, NPRL2, NUPR1, PDCD10, PDK1, PDK2, PERP, PHLDA3, PIK3R1, PMAIP1, PML, PPM1F, PPP1R15A, PRKCZ, PTBP1, PTGER2, RAB25, RELA, RELB, RIPK1, RPS6KB2, RRP8, SELENOK, SFN, SGPP1, SIVA1, SRF, STAT3, STAT5A, STAT5B, STK11, STK24, TNFRSF10B, TNFRSF1A, TNFSF4, TOPORS, TRAF3, TRAF5, UBE2K, XPA, XRCC1, ZNF385B, ZNF385D

Column: 13073_2022_1115_MOESM4_ESM.xlsx-Tavor-H_Matrix; 13073_2022_1115_MOESM4_ESM.xlsx-Tavor-Unnamed_5
Caption: matrices that represent summarized patterns of genes (W) and samples (H), respectively (Additional file **4**)  Additional file 4: Table S3. NMF Matrices
Genes (77): ABL1, AEN, ATF4, ATM, ATP2A1, BAG6, BCL2, BCL2A1, BCL2L1, BCL2L10, BCL2L2, BID, BIK, BIRC2, BNIP3, BOK, CASP2, CASP3, CASP4, CASP6, CASP7, CD40, CFLAR, CUL4A, DAB2IP, DDIT3, DDX3X, DDX5, DFFB, DYNLL2, E2F1, EDA2R, ELK1, HIF1A, HIPK1, HMOX1, HRK, HSPB1, ITPR1, MAEL, MAP3K5, MAPK8, MCL1, MLLT11, NF1, NFATC4, NGFR, NPRL2, PDK2, PHLDA3, PIK3R1, PMAIP1, PPP1R15A, PPP3R1, PRKCZ, PRODH, PTBP1, RAC2, RRP8, SHISA5, SIVA1, STAT3, STAT5B, TCF4, TMEM109, TNFSF4, TP53, TP63, TRADD, TRAF5, TRAF6, TRIB3, USP28, XRCC1, ZMAT3, ZNF385C, ZNF385D

Column: 13073_2022_1115_MOESM4_ESM.xlsx-CCLE_AML-H_Matrix; 13073_2022_1115_MOESM4_ESM.xlsx-CCLE_AML-Unnamed_5
Caption: matrices that represent summarized patterns of genes (W) and samples (H), respectively (Additional file **4**)  Additional file 4: Table S3. NMF Matrices
Genes (82): AEN, ARL6IP5, ATF4, ATM, BAG6, BAX, BCL2, BCL2A1, BCL2L1, BCL2L10, BCL2L2, BIRC2, BOK, BRCA1, BRSK2, CASP3, CASP4, CASP8, CFLAR, CHAC1, CREB1, CUL4A, CUL5, CYCS, CYP1B1, DAB2IP, DDX3X, DDX5, DNAJC10, E2F2, EDA2R, ENDOG, ERO1A, GSK3B, HIF1A, HINT1, HMOX1, HRK, HSPB1, IKBKB, IKBKE, IRAK2, ITPR1, MAEL, MAP3K14, MAP3K5, MAPK8, MCL1, MOAP1, MYBBP1A, NFATC4, NFKB2, NGFR, NMT1, NPRL2, PDK2, PHLDA3, PMAIP1, POLB, PPP1R15A, PPP3R1, PRKCZ, PTGER2, RAC2, SFN, SIVA1, SQSTM1, STAT5B, TCF4, TMEM109, TNFRSF11A, TNFRSF1A, TNFSF13B, TNFSF4, TP53, TP63, TRADD, TRAF5, UBE2K, WWOX, XRCC1, ZMAT1

Column: 13073_2022_1115_MOESM4_ESM.xlsx-NanoString-H_Matrix; 13073_2022_1115_MOESM4_ESM.xlsx-NanoString-Unnamed_5
Caption: matrices that represent summarized patterns of genes (W) and samples (H), respectively (Additional file **4**)  Additional file 4: Table S3. NMF Matrices
Genes (48): ABL1, APAF1, ARL6IP5, BCL2, BCL2A1, BCL2L1, BCL2L2, BRSK2, CASP2, CASP7, CFLAR, CHEK2, CREB1, CUL4A, CYP1B1, DAB2IP, DDX3X, DFFB, DYRK2, HIF1A, HMOX1, HRAS, IFI16, ITPR1, MAP3K5, MAPK8, MCL1, NF1, NMT1, NUPR1, PGAP2, PIK3R1, PML, PRKCD, PRKCZ, PRODH, PTGER2, RAB25, RAC2, RRP8, SFN, SIVA1, STAT5B, TRADD, TRAF5, WWOX, ZNF385C, ZNF385D

Column: 13073_2022_1115_MOESM4_ESM.xlsx-TGCA-DLBC-H_Matrix; 13073_2022_1115_MOESM4_ESM.xlsx-TGCA-DLBC-Unnamed_5
Caption: matrices that represent summarized patterns of genes (W) and samples (H), respectively (Additional file **4**)  Additional file 4: Table S3. NMF Matrices
Genes (83): AEN, AGO2, AIFM1, ATP2A1, BCL2, BCL2A1, BCL2L1, BCL2L2, BID, BMF, BRCA1, BRSK2, CASP12, CASP2, CASP4, CASP6, CHAC1, CHUK, CREB1, CUL2, CUL5, CYP1B1, DAB2IP, DFFA, DFFB, DIABLO, DYNLL2, DYRK2, E2F1, E2F2, ENDOG, EPHA2, ERO1A, FNIP2, HIPK2, HRAS, IKBKB, IKBKE, IKBKG, LGALS12, MAEL, MAPK8, MCL1, MOAP1, MYC, NBN, NF1, NFATC4, NGFR, NOL3, NUPR1, PDCD10, PDK2, PERP, PGAP2, PMAIP1, PML, POLB, PPM1F, PPP1R13B, PRKCZ, PRODH, RIPK1, RPS27L, RPS6KB2, SCN2A, SELENOK, SNW1, SYNGAP1, TNFRSF11A, TNFRSF4, TNFSF11, TNFSF4, TP53BP2, TRAF2, TRAF5, TRAF6, TRIB3, WWOX, XIAP, XRCC1, ZMAT1, ZNF622

Column: 13073_2022_1115_MOESM4_ESM.xlsx-ICGC-CLLE-H_Matrix; 13073_2022_1115_MOESM4_ESM.xlsx-ICGC-CLLE-Unnamed_5
Caption: matrices that represent summarized patterns of genes (W) and samples (H), respectively (Additional file **4**)  Additional file 4: Table S3. NMF Matrices
Genes (77): AIFM1, AKT1, ARL6IP5, ATP2A1, BAG6, BCL2, BCL2A1, BCL2L1, BCL2L2, BID, BNIP3, BOK, BRCA1, BRSK2, CASP12, CASP4, CASP6, CEBPB, CFLAR, CHAC1, CHEK2, COA8, CUL1, CUL4A, CYP1B1, DFFB, ERCC6, ERN1, ERO1A, FHIT, FNIP2, GSK3B, HIC1, HIPK2, HMOX1, HSPB1, IKBKG, MAP3K5, MAPT, MAT2A, MCL1, MLLT11, MSH2, MYC, NF1, NFATC4, PDK2, PGAP2, PHLDA3, PPM1F, PPP1R13B, PPP2R5C, PRKCD, PTBP1, PTGER2, RAB25, RPS27L, RRP8, SCN2A, SGPP1, STK24, TFDP1, TMEM109, TNFRSF12A, TNFRSF13B, TNFRSF17, TNFRSF1A, TNFRSF4, TNFSF12, TNFSF4, TP63, TP73, TRAF5, TRIB3, XIAP, YWHAB, ZMAT3
